Gene lists read by software from the paper's tables and supplementary files (Rummagene). Names were converted to human gene symbols, whatever the organism studied; row order is not kept.

Genes (7): CDCA8, MCM6, CENPF, TPX2, MELK, STIL, PRC1
Column: MGG3-7-e982.nxml--Gene_symbol
Caption: the analysis, six cases with missing follow‐up information were removed from the ArrayExpress cohort (E‐MTAB‐43**2**)  Univariate analysis of seven candidate genes in three cohortsHRCDCA8CENPFMCM6MELKPRC1STILTPX2

Genes (8): CENPF, MELK, TPX2, HR, PRC1, CDCA8, STIL, MCM6
Column: MGG3-7-e982.nxml--Variables

Paper: PMC6825849
